Gene lists read by software from the paper's tables and supplementary files (Rummagene). Names were converted to human gene symbols, whatever the organism studied; row order is not kept.

Genes (10): DUSP1, DUSP10, DUSP16, DUSP2, DUSP4, DUSP5, DUSP6, DUSP7, DUSP8, DUSP9
Column: gb-2002-3-7-reviews3009.nxml--DUSP
Caption: To date, **1**  Classification and chromosomal and subcellular localization of DUSP genesDUSP1DUSP2DUSP4DUSP5DUSP6DUSP7DUSP8DUSP9DUSP10DUSP16

Paper: PMC139386
